Paper: PMC4024071
Gene lists read by software from the paper's tables and supplementary files (Rummagene). Names were converted to human gene symbols, whatever the organism studied; row order is not kept.

Column: v1.xml-Table_2-T2D-ESRD_Cases_n_1896_vs_Controls_n_1672
Genes (8): APOL1 APOL2 APOL3 LIMK2 MMS22L OR2AK2 OR2L13 OR2L8

Column: v1.xml-Table_3-Unnamed_4
Genes (9): APOL1 APOL2 APOL3 CNDP1 LIMK2 MMS22L OR2AK2 OR2L13 OR2L8

Column: v1.xml-Table_4-Unnamed_4
Genes (19): ACACB AGER APOL1 APOL2 APOL3 CNDP1 CNDP2 KICS2 LIMK2 MMS22L MYH9 OR2AK2 OR2L13 OR2L8 RXYLT1 SASH1 SFI1 TMEM244 UNC5C

Column: v1.xml-Table_5-Gene
Genes (7): APOL1 APOL2 APOL3 LIMK2 MMS22L MYH9 OR2L13
